Paper: PMC10543637
Source: Rummagene, which extracts columns of genes from supplementary tables. Genes are given as human symbols even where the study used another organism, and not in the table's order.

Column: v319.xml-Table_2-Unnamed_11
Genes (8): BNC2, CNTNAP2, GRM7, MAK, SLCO1C1, SYT16, THADA, WWC1

Column: v319.xml-Table_4-Gene_s_a
Genes (28): CCL5, CD14, CRP, CXCL10, CXCL8, IFNG, IL12A, IL17A, IL23A, IL4, IL6, MMP2, MMP9, NFKB1, NFKB2, NLRP3, NOS1, NOS2, NOS3, PTGER2, PTGS2, SP1, TAC1, TIMP2, TLR2, TLR4, TNF, TNFRSF11B
